Paper: PMC11748510
Source: Rummagene, which extracts columns of genes from supplementary tables. Genes are given as human symbols even where the study used another organism, and not in the table's order.

Column: 13567_2024_Article_1440.nxml-Table_1-Common_name
Genes (7): INS TP53 ESR1 STAT3 MMP9 EGFR SRC
